Source: Rummagene, which extracts columns of genes from supplementary tables. Genes are given as human symbols even where the study used another organism, and not in the table's order.

Genes (11): IL38, IL6, IL37, IL15, IL18, IL17C, TSLP, IL7, IL6R, IL34, IL36RN
Column: fimmu-14-1239598.nxml--Cytokine
Caption: IL-36α/β/γ/Ra, IL-37, IL-38, IFN-α/β/ε/κ/λ1, thymic stromal lymphopoietin (TSLP), and TNF-α ( Figure 4 , **Table 2**)  Output cytokines in epidermal keratinocytesIL-1α/βIL-1RaIL-6IL-7IL-15IL-17CIL-17EIL-18IL-19IL-20/24IL-33IL-34IL-36α/β/γIL-36RaIL-37IL-38IFN-α/β/ε/κIFN-Λ1TNF-αTSLP

Paper: PMC10597658
